Paper: PMC10187941
Gene lists read by software from the paper's tables and supplementary files (Rummagene). Names were converted to human gene symbols, whatever the organism studied; row order is not kept.

Column: pone.0285876.s003.xlsx-S3_Table-Gene
Caption: Probe sequences.(XLSX)  Click here for additional data file
Genes (23): OSBPL2, GOLGA5, ACTB, LIF, YWHAZ, S100A8, PGLYRP1, IFNG, CXCL8, HPGD, ALOX15, DHX58, OAS2, TNF, IL17D, LCN2, SELP, GZMB, IL1R2, ISG15, BPI, SMUG1, MX1
